Gene lists read by software from the paper's tables and supplementary files (Rummagene). Names were converted to human gene symbols, whatever the organism studied; row order is not kept.

Genes (15): ADSL ALDH7A1 ALG13 AMT AP4S1 ARHGEF9 ARX ASAH1 ATP1A3 BRAT1 CACNA1A CASK CDKL5 CLCN4 COQ8A
Column: 13023_2018_812_MOESM1_ESM.docx-1-ADAR
Caption: and a literature search, we included 97 relevant genes in the gene panel design (07/20**1**)  Part I Age distribution among patients, first box plot is age of seizure onset, second age of inclusion into study. Part II List off all genes included in panel. Part III Process of CNV analysis. Part IV List of variants of uncertain significance or likely benign found in our cohort. Part V. Part VI Advantages of the gene panel testing. (DOCX 150 kb)

Genes (16): DCX DNM1 DOCK7 EEF1A2 FASN FLNA FOLR1 FOXG1 GABBR2 GABRA1 GABRB3 GABRG2 GAMT GCSH GLDC GNAO1
Column: 13023_2018_812_MOESM1_ESM.docx-1-CNTNAP2

Genes (16): CHD2 GRIN1 GRIN2A GRIN2B HCN1 HDAC4 HNRNPU IQSEC2 KCNA2 KCNB1 KCNC1 KCNH5 KCNJ10 KCNQ2 KCNQ3 KCNT1
Column: 13023_2018_812_MOESM1_ESM.docx-1-GPHN

Genes (16): MBD5 MECP2 MEF2C MFSD8 MOCS1 MOCS2 MTHFR MTOR NEDD4L NRXN1 PANK2 PCDH19 PHF6 PIGQ PLCB1 PNKP
Column: 13023_2018_812_MOESM1_ESM.docx-1-KCTD7

Genes (15): POLG PRIMA1 PRRT2 PSEN1 PURA RNASEH2A RNASEH2B RNASEH2C ROGDI RYR3 SAMHD1 SCN1A SCN1B SCN2A SCN4A
Column: 13023_2018_812_MOESM1_ESM.docx-1-PNPO

Genes (16): SCN9A SLC12A5 SLC13A5 SLC19A3 SLC25A22 SLC2A1 SLC35A2 SLC9A6 SPTAN1 SRGAP2 SRPX2 ST3GAL3 ST3GAL5 STXBP1 SYN1 SYNGAP1
Column: 13023_2018_812_MOESM1_ESM.docx-1-SCN8A

Genes (10): TBC1D24 TCF4 TDP2 TPP1 TREX1 TSC1 TSC2 UBE3A WDR45 ZEB2
Column: 13023_2018_812_MOESM1_ESM.docx-1-SZT2

Genes (35): ASAH1 ATP1A3 BRAT1 CACNA1A CHD2 EEF1A2 FASN FLNA GABRG2 GRIN2B KCNA2 KCNJ10 KCNQ3 KCNT1 MFSD8 MTHFR MTOR NEDD4L PANK2 PIGA PLCB1 PNKP RNASEH2A RNASEH2B ROGDI RYR3 SCN1A SCN4A SLC2A1 SLC6A1 ST3GAL5 SZT2 TBC1D24 TREX1 TSC2
Column: 13023_2018_812_MOESM1_ESM.docx-2-Gene

Genes (8): ALDH7A1 CHD2 IQSEC2 MECP2 PCDH19 SLC13A5 TREX1 UBE3A
Column: 13023_2018_812_MOESM1_ESM.docx-3-Gene

Paper: PMC5932755
